Paper: PMC9811163
Gene lists read by software from the paper's tables and supplementary files (Rummagene). Names were converted to human gene symbols, whatever the organism studied; row order is not kept.

Column: ccr-22-2046_supplementary_data_1_suppds1.xlsx-Gene_categories-Gene_Symbol
Caption: Immunologic pathway genes  Click here for additional data file
Genes (526): ITGB7 RPS6 TLR4 TRAF2 CCR6 MAGEA4 CCL21 CCL4 IRF8 BRD4 SFXN1 KREMEN1 LCP1 NOS2 HHLA2 TRADD CXADR TNF POLD1 CD46 PTPRCAP DSG2 SREBF1 IRF2 LRG1 IL18 CXCL3 BRCA2 MAGEC1 STAT3 LST1 GZMH CCR3 REL HLA-E IL13RA1 CCR7 ADA HAVCR2 C1QA LTB CD5 CX3CR1 CXCL8 JAK1 ERBB2 DTX3L TRAF6 IFI35 TLR7 IL32 MAP3K1 TGFBI PSMB7 CCL13 CD68 HLA-DRB1 IL1R1 IFIT3 MUC13 IFNA1 IL6R FUT7 TNFRSF1B DPP4 MUC16 CD276 CD163 PIK3CA TBX21 GAPDH ID3 PARP9 CTAG1B MAGEA12 SOCS1 CCND1 TAP2 CCL2 KLRF1 CCL22 TREML1 ARID1A IL2RG CD209 CD28 LTBR PYGL IL1RAP FCGR2B DMBT1 IL18R1 FOXO1 RIPK2 CCL5 CCR1 IL1A MAP3K12 MUC5AC IKZF3 PIAS4 GZMM CCL19 CD4 MMP2 ICAM1 SSX5 HLA-DPA1 SSX2 BATF FAM124B BRCA1 BST2 M6PR TGFBR1 CXCL11 CXCL6 IL15 PDCD1LG2 CD1C HLA-G ITGA1 TDO2 TAPBP HPRT1 NFKBIA LCN2 FASLG GAGE1 KLRB1 TNFSF8 IKBKB CD1E CCL8 KLF2 HLA-DQA1 PVR EIF5AL1 BNIP3 KLRC1 CCNO MCAM IL1RN IRAK2 TNFSF13B TNFSF10 NEIL1 CD3D CD8A CD8B BRIP1 CXCR6 RAD50 SELL GZMK CD22 PDCD1 TREM1 CXCL10 CEACAM5 VTCN1 OAS1 CBLB LYZ CCL16 ANXA3 SUMO1 CD3E CTNNB1 A2M OAS2 RAD51C MRC1 IRAK1 EGR2 MGMT TYK2 IL34 AXL PARP4 F2RL1 CD83 SSX3 HLA-A CXCR1 PTPRC NT5E IL1B ITK ISG15 MAGEA2 FANCA PRKCE MAGEA3 TNFRSF14 UBB GATA3 JAK3 CCL3 TNFRSF25 BRD3 CCR5 TNFRSF10D FOXP3 CD27 SKAP2 PRF1 CD80 NBN CXCL12 IFI6 CALR TAGAP CXCR4 IKBKG TIGIT RELA NFKBIB STAT5A IL1R2 PSMB9 IRAK3 ZBTB46 LCK HLA-DPB1 ICOS CD247 CCL18 CD79B TNFRSF8 CTLA4 CD274 CD2 NFKB2 IL15RA AKT1 MAPK14 KLRC2 CCL20 CCL3L3 ENTPD1 CD47 PVRIG CD48 MIF BTLA ZAP70 CD79A PIK3R5 NRP1 ICOSLG CCL23 IFI16 GNLY PSEN1 SOX10 THBD TGFBR2 LY96 LBP CYBB KLRG1 THBS1 IFT70A ALOX15B IL4R TREML2 C1QB EOMES DDB2 CDK4 CDK1 HDAC5 CMKLR1 HLA-DMA NFKB1 MAF TMIGD2 NECTIN2 TREM2 SPP1 KLRD1 CD7 MS4A1 JAK2 CT83 IL12RB2 XCR1 WDR76 CEACAM1 MUC5B IL2RB MAGEC2 HLA-DOA TNFRSF13B CD6 PXDN HMGA1 TLR3 CSF3R FGFBP1 FCGR3B GZMB CD1D MR1 MOK MSH6 PMS2 CCL11 GZMA IL12A JCHAIN SSX1 HERC6 SLC11A1 RELB TLR9 IL11 HDAC3 IL6ST OAS3 PSMB10 SH2D1B CD244 PSMB8 CCL17 CX3CL1 KDR CCNA1 HGF BLM ANXA2 GBP1 HDAC4 SYK PTGS2 IL11RA IFNB1 UBE2T HIF1A CSF2 CD70 TNFRSF10B MX1 CCR2 MLH1 ID2 LAMP3 IL7R UBC CXCR2 BCL6 TNFSF9 IRF4 TNFSF14 TNFSF15 HLA-C BLK CD3G CIITA MAGEA6 CXCL1 FCGR3A ELANE ILDR2 GRAP2 LAG3 MAGEB2 WT1 MELTF IFITM2 SBNO2 IFNAR2 EBI3 UBA7 MAGED2 IFNG PRDM1 PTEN IFIH1 ITGAM ITGAX CRTAM CXCL14 HCK TGFB2 CD69 LTA CASP8 XCL2 C1QBP POU2AF1 ARMC9 AKT3 STAT2 PDIA3 SMAP1 MSLN IRF5 BIRC3 CD19 TNFRSF4 CPSF3 ILF3 RIGI TP53 HLA-DRA DNMT1 IRF9 KIR3DL1 CXCL16 HDAC11 TNFRSF18 CD86 IL7 EGFR GPC1 IL3RA TNFRSF10C MYD88 STAT6 FLT3LG MUC1 ANXA1 IL23A CCL4L1 CSF1R CA4 CCR4 TNFSF4 IRF1 NFKBIE PSEN2 TICAM1 ITGAL IFI27 RAD51 HELLS CXCR3 HLA-DMB HLA-DQB1 CSF2RB ANXA4 FAS AIF1 MSH2 ATM ANXA5 IL12RB1 CCL28 STAT5B IRF7 VCAM1 TGFB1 EPM2AIP1 PRKCQ IL10RA MAGEA1 PSMB2 HLA-DOB SSX4 CXCL5 PPBP TNFRSF17 GPR18 PTPN6 CD40LG CXCL2 VSIR TNFSF12 ERAP1 TNFRSF9 RNLS IL18RAP ISG20 CANX HLA-B CD14 PRKX CHUK IFNGR1 IL13RA2 CD40 MRE11 STAT4 H2AX DGAT2 PTPN11 MTOR NKG7 CXCL9 TNKS CD74 IL16 PIK3CG IL10 CCRL2 STAT1 TNFRSF1A PIK3CD IL6 PARP12 AKT2 CD38 IFI44L CPSF1 EIF2AK2 TAP1 IL2RA FAT1 MS4A2 IL17RB NFATC1 VEGFA IDO1 B2M ANXA11 RORC IFITM1 IFIT2 CXCL13 IFIT1 TBP IRAK4 NOD2 TYMS
